Paper: PMC13626332
Gene lists read by software from the paper's tables and supplementary files (Rummagene). Names were converted to human gene symbols, whatever the organism studied; row order is not kept.

Column: pone.0346948.s005.docx-4-Gene
Genes (30): KRT18, COL6A2, LUM, TNC, CLDN7, FN1, CLDN4, DAB2, ANPEP, TPM2, FSTL1, LRP1, ITGA5, TIMP3, FLNA, LGALS1, HTRA1, BMP1, ITGB5, SPOCK1, ABI3BP, DPYSL3, PCOLCE, EFEMP2, SPARC, MUC1, PRRX1, KRT8, VIM, COL5A1

Column: pone.0346948.s006.docx-0-Gene
Genes (30): ADCY3, SFRP1, IGFBP4, OSMR, CCL14, AGT, KSR1, RHOB, PDE4D, CPE, ABCC9, FAM184A, FZD4, GNAL, FSTL3, TUBB2B, DMD, RASD1, AOC3, AK4, DUSP4, INHBB, ADAMTS15, NECAB3, PLXNA4, PTPRU, SYNPO2, IGF1, CLSTN2, SHC2
